Gene lists read by software from the paper's tables and supplementary files (Rummagene). Names were converted to human gene symbols, whatever the organism studied; row order is not kept.

Genes (1054): A2M AASDH ABCC2 ABCC3 ABCC5 ABCD1 ABCD3 ABHD17B ABHD5 ABI3BP ACAA1 ACADSB ACBD5 ACOT11 ACTN1 ACVR1 ACVR1B ACVR2A ACY1 ACYP2 ADAM10 ADAM15 ADAM17 ADAM9 ADARB1 ADGRE2 ADGRF1 ADGRG1 ADIPOR1 ADNP2 ADSS1 AFP ALB ALDH1B1 ALDH1L1 ALOX5 AMPD3 ANKHD1 ANKZF1 ANO1 ANTXR1 ANXA10 ANXA2 AP1S2 APBA3 APLP2 APOA1 APOB APP AREG ARG2 ARHGAP8 ARID1A ARL15 ARL5B ARPC5L ARRDC1 ARRDC3 ARRDC4 ASH2L ASIC1 ASL ATF7IP ATG9A ATP13A3 ATP2C1 ATP6AP1 ATP6V0A1 ATP6V1B2 ATP6V1F ATP6V1G1 ATP7A ATP9B ATRN ATXN7L3B B2M B3GNT3 B4GALT5 BACC1 BACE2 BAG3 BAG4 BAG5 BCKDK BCS1L BET1 BLVRB BMPR1A BMPR2 BMS1 BRIX1 BRK1 BRPF1 BSDC1 BYSL BZW2 C19orf53 C1QBP C3 C3orf52 C4BPA C4B_2 C5orf15 C6orf47 CA2 CA8 CA9 CALCOCO1 CALCOCO2 CAPNS1 CAPZA2 CAT CBARP CBFB CBX8 CCDC90B CCDC91 CCND3 CCNT1 CD109 CD151 CD276 CD320 CD33 CD44 CD59 CD81 CD82 CDC34 CDC42SE1 CDC42SE2 CDC50A CDCP1 CDH3 CDKN2C CDYL CEP55 CERK CERS6 CFL2 CGGBP1 CGREF1 CHCHD1 CHD1 CHD1L CHD3 CHIC2 CHKA CHM CHMP1A CHMP1B CHMP2A CHP1 CHPF CHST14 CHTF8 CIB1 CIZ1 CLASRP CLCN3 CLDN12 CLDN3 CLDND1 CLIP2 CLN3 CLSTN1 CLU CMTM6 CNKSR1 CNN2 CNNM3 CNOT7 COG5 COL28A1 COMMD2 COMMD3 COMT CORO1B COX15 COX5A CPA4 CPD CPE CPLX1 CPN1 CPNE8 CPVL CRB3 CREG1 CRELD1 CRIM1 CROCC CSNK1D CSNK1G1 CSNK1G2 CSNK1G3 CSRP2 CST3 CSTF3 CTH CTSC CTSL CTSZ CUEDC1 CUL9 CXADR CXorf38 CYB561 CYB5A CYP1A1 CYRIB CYSTM1 DAB2 DAG1 DCAF13 DCBLD2 DCPS DCUN1D5 DDAH2 DDB2 DDR1 DDX17 DDX39B DDX49 DDX5 DDX56 DIPK2A DNAJA1 DNAJB2 DNAJC16 DNASE1L1 DNER DNTTIP2 DOCK10 DOCK6 DOCK7 DPP7 DPYSL4 DRAM2 DSCAM DSTN DTX3L DUT ECE1 ECHS1 EGFR EIF1 EIF2AK1 EIF6 ELFN2 ELMO2 EMC10 ENPP4 EP400 EPHA1 EPHA2 EPHB2 EPHB4 EPM2AIP1 EPN1 EPS15L1 EPSTI1 ERAP1 ERI1 ERO1A ERO1B ERP44 ESPN ETF1 ETHE1 ETNK1 EVI5 EXOC7 EXTL2 EZR F11R F2 F2RL1 F5 FAM120A FAM162A FANCD2 FAR1 FARS2 FAS FAT1 FAU FBLN1 FBXL17 FBXL2 FBXL20 FBXO2 FBXO30 FEM1B FERMT1 FGFR4 FHL2 FKBP9 FOSL1 FOXC1 FRK FRRS1 FTH1 FUCA1 FUCA2 FXYD3 FYN FZD6 G6PD GABARAP GABARAPL2 GALNS GALNT1 GALNT10 GALNT14 GAREM1 GBP2 GDF15 GDI2 GEM GFY GINM1 GJB3 GJC1 GLRX5 GLS GMPR2 GNA12 GNAI3 GNG10 GNG7 GNPAT GOLGA7 GOLM1 GOLM2 GOSR1 GPC4 GPR108 GPRC5A GPX1 GRK2 GRN GRPEL2 GRSF1 GSTCD GTPBP3 GUK1 GULP1 H1-2 H1-4 H2BC12 H2BC17 H3-7 H3C15 H4C1 HACL1 HAGHL HAS3 HAT1 HBA2 HBB HDDC2 HEXA HINT1 HLA-B HLA-C HLA-DMB HLA-DPA1 HLA-DRA HLA-G HLTF HMGB1 HMGB2 HMGB3 HMGN5 HNRNPA1 HNRNPM HOGA1 HSPA1L IBTK ICAM5 IDH1 IDI1 IFI27L2 IFITM2 IFITM3 IFNGR1 IGBP1 IGF2R IL10RB IL13RA1 IL17RA IL18 IL4R IL6ST INPP5B IQGAP3 IRGQ ISCA1 ITGA2 ITGA3 ITGA5 ITGAE ITGB1 ITGB5 ITIH2 ITIH3 ITM2B ITM2C ITPRID2 ITPRIP JAG1 JAG2 JAK1 JMY JPH1 JTB KAT8 KBTBD4 KCNN4 KCTD21 KDF1 KEAP1 KGD4 KIAA0040 KIF14 KIF23 KITLG KLHL11 KLHL20 KLHL24 KPNA2 KRAS KREMEN1 KRT13 KRT6C KYAT1 L1CAM LAMC1 LAPTM4A LAPTM4B LDAH LDHA LDLR LDLRAP1 LENG1 LENG8 LEPROT LEPROTL1 LGALS1 LGALS3 LIG1 LIN54 LMBRD1 LNPEP LNX2 LOC102724023 LOXL2 LPCAT1 LPP LRCH4 LRP10 LRP12 LRP1B LRP8 LRRC40 LRRC8A LRRC8E LSM3 LSR LTBP3 LTBR LTV1 LYPD3 LZTS1 M6PR MACF1 MAD2L1 MAGED2 MALT1 MAN1A1 MAP1LC3B2 MAP7D3 MAPK12 MARVELD2 MB21D2 MBD3 MCM2 MCM3 MCM4 MCM5 MCM6 MCM7 MCMBP MCOLN1 MCRS1 MDC1 MEAK7 MED13L MED22 MED27 MEF2C MEF2D MEGF9 MET METAP1 METTL21A MFAP3 MFGE8 MFSD8 MGAT1 MGAT4B MGRN1 MICAL3 MID1 MIMS2 MIPEP MITD1 MME MMS22L MOGS MORF4L1 MORF4L2 MPHOSPH8 MPP2 MPV17L2 MPZL1 MPZL2 MRGBP MRPL20 MRPL35 MSH2 MSH6 MSI2 MST1 MT2A MTHFD2 MTO1 MTUS1 MVP MYADM MYCBP2 MYRF MZT2B NAA40 NAAA NACC2 NAF1 NAGPA NANS NAP1L1 NAPRT NARF NASP NBN NBR1 NCAPD2 NCAPH NCDN NCOA4 NCSTN NDFIP1 NDFIP2 NDRG3 NDUFA8 NECTIN2 NECTIN3 NEK1 NEO1 NFATC4 NFKBIB NFU1 NFXL1 NHSL3 NIFK NKIRAS2 NLGN4Y NLN NLRP5 NOB1 NOCT NOL12 NOP2 NOP53 NOTCH3 NPDC1 NSA2 NSUN6 NT5C2 NTHL1 NUDCD1 NUDCD2 NUMA1 NUP205 OCIAD2 OCLN ODF2 OGT OMA1 ONECUT3 OR5AC2 ORAI1 ORMDL2 OSMR OSTM1 OTULINL P3H3 P4HTM PAAF1 PABIR2 PACC1 PAG1 PAICS PAM PANX1 PC PCDH1 PCMTD1 PCYOX1 PCYT1A PDE2A PDPK1 PDS5B PEA15 PECR PEG10 PEX11B PFKFB4 PFN2 PGR PHLDB1 PHPT1 PIBF1 PIKFYVE PKMYT1 PLAUR PLD3 PLEKHM1 PLG PLOD2 PLPP1 PLPP2 PLPP3 PLSCR1 PLXNA2 PLXNA3 PLXNB2 PNO1 POC5 PODXL POGZ POLD1 POLE4 POLI POLL POLR1C POLR1E POLR2M PPA1 PPIF PPM1G PPP1R13L PPP2R1B PPT2 PPTC7 PREPL PRF1 PRMT2 PRNP PROM1 PRPF39 PRR5-ARHGAP8 PRSS8 PRUNE1 PSEN2 PTPRF PTPRG PTPRJ PTPRK PTPRU PUM2 PWP1 PYCARD PYCR1 PYM1 PZP QSOX1 RAB14 RAB17 RAB20 RAB22A RAB2B RAB31 RAB3D RAB3IL1 RAB4B RAB5B RAB6C RAB7A RAB9A RABEP1 RABL6 RACGAP1 RAD51C RAE1 RANBP6 RAP1GDS1 RAP2B RAP2C RAPGEF2 RAPGEF5 RASA4 RASSF1 RBM19 RCC2 RCOR1 RCOR2 RELT RETREG3 RETSAT RFC4 RHOB RHOD RICTOR RNASEH2B RNASET2 RNF11 RNF123 RNF13 RNF130 RNF14 RNF141 RNF149 RNF19A RNF24 RNPS1 RPF1 RPL24 RPL27A RPL7L1 RPS15 RPS19BP1 RREB1 RRM1 RRM2 RRN3 RRP7A RSL1D1 RSRC1 RSRC2 RUNDC1 RUSF1 S100A11 S100A2 SAFB SARNP SAT1 SCAI SCAMP2 SCARB1 SCARB2 SCD SCLT1 SCLY SCP2 SDCBP SDE2 SDF2L1 SEC61A1 SECTM1 SEMA4B SEMA4C SEMA7A SEPHS1 SERINC1 SERINC3 SERINC5 SERPINB6 SERPINB8 SERPINC1 SERPINF2 SET SETD6 SETMAR SFSWAP SFT2D2 SGMS1 SGMS2 SH2D4A SHC1 SHCBP1 SHISA4 SIGIRR SIGMAR1 SIRPA SLC11A2 SLC12A2 SLC12A7 SLC12A9 SLC19A1 SLC19A2 SLC1A1 SLC1A3 SLC1A5 SLC20A1 SLC20A2 SLC25A12 SLC25A29 SLC26A11 SLC26A2 SLC2A1 SLC2A3 SLC2A6 SLC30A1 SLC31A1 SLC35A1 SLC35E2B SLC35F2 SLC35F3 SLC37A4 SLC38A1 SLC38A12 SLC38A2 SLC38A5 SLC39A1 SLC39A14 SLC3A2 SLC44A1 SLC45A1 SLC45A4 SLC46A1 SLC46A3 SLC49A4 SLC4A2 SLC52A2 SLC5A3 SLC5A6 SLC61A1 SLC6A6 SLC7A1 SLC7A11 SLC7A5 SLC7A6 SLC7A6OS SLC7A8 SLC9A1 SLC9A6 SLMAP SLX9 SMAD1 SMC1A SMC2 SMCO2 SMIM1 SMIM26 SMPDL3B SMURF2 SNRNP70 SNX11 SNX17 SNX27 SNX3 SPAG1 SPAG7 SPINT1 SPINT2 SPOCD1 SPPL2A SPPL2B SPRED2 SPRY4 SQSTM1 SRBD1 SSBP1 SSH1 ST14 STAG2 STARD3 STAT2 STEAP3 STIP1 STK26 STMN1 STMN3 STN1 STOML2 STX12 STX3 STX6 STX8 STXBP4 SUMF1 SUMO2 SUPT20H SURF4 SYNGR2 SYNGR3 SYT1 TACC3 TAF11 TAF2 TAOK2 TASOR2 TAX1BP1 TECPR1 TEX2 TEX264 TF TFRC TGFB1 TGFBR1 TGOLN2 TIAL1 TIGAR TIMELESS TIMM8B TK1 TM7SF3 TM9SF2 TMBIM1 TMC6 TMEM101 TMEM106B TMEM115 TMEM120B TMEM123 TMEM125 TMEM127 TMEM132A TMEM151A TMEM160 TMEM165 TMEM168 TMEM179B TMEM185B TMEM200A TMEM248 TMEM259 TMEM37 TMEM59 TMEM63A TMEM63B TMEM87B TMEM9 TMEM92 TMEM9B TNFRSF10A TNFRSF10B TNFRSF10D TNFRSF12A TNFRSF21 TNFRSF6B TNFSF9 TNS4 TOM1L1 TONSL TOP1 TOP2A TOR4A TPBG TPCN1 TPRG1L TRAF3 TRAFD1 TRAPPC5 TRERF1 TRIM26 TRIM47 TRIP10 TRIP13 TRMT13 TRMT2A TRMU TSPAN1 TSPAN13 TSPAN14 TSPAN15 TSPAN3 TSPAN33 TSPAN7 TSPAN9 TSPYL1 TSTD1 TTC27 TTC28 TTK TTLL11 TTYH2 TUT1 TXNDC17 TXNRD1 TXNRD3 UBE2H UBL3 UBQLN2 UBTD1 UBTD2 UGCG UNC5B USP13 USP8 UTP14A UTP18 UTP6 VAMP5 VAMP8 VANGL1 VASN VCP VGF VN1R5 VPS13B VPS37A VPS4A VPS4B VRK2 VTI1B VTN VWA5A WBP1L WDFY2 WDHD1 WDR1 WDR46 WDR62 WDR77 WNT10B XPC XPO5 XTBD1 YES1 YIPF1 YIPF3 ZBTB10 ZC2HC1A ZCCHC3 ZDHHC18 ZDHHC20 ZDHHC5 ZDHHC9 ZFAND1 ZFYVE1 ZFYVE21 ZFYVE28 ZNF217 ZNF428 ZNF451 ZNF598 ZNF622 ZNF638 ZNF787 ZNF830 ZNRD2 ZSWIM8
Column: DataSheet1.xlsx-Table_S7-Unnamed_1
Caption: Click here for additional data file

Paper: PMC9792787
